Gene lists read by software from the paper's tables and supplementary files (Rummagene). Names were converted to human gene symbols, whatever the organism studied; row order is not kept.

Genes (6): APOM, C3, C4A, C4B, CETP, TNF
Column: v1.xml-Table_4-GENE

Paper: PMC3961547
